Paper: PMC12400595
Source: Rummagene, which extracts columns of genes from supplementary tables. Genes are given as human symbols even where the study used another organism, and not in the table's order.

Column: 12974_2025_3542_MOESM5_ESM.docx-0-Primer
Genes (12): C3, CCL3, CCL5, CXCL10, GAPDH, MERTK, P2RX4, P2RX7, P2RY13, P2RY6, TLR2, TMEM119
